Paper: PMC3865657
Gene lists read by software from the paper's tables and supplementary files (Rummagene). Names were converted to human gene symbols, whatever the organism studied; row order is not kept.

Column: jcmm0012-1155.nxml--CD_locus
Caption: MSCs lack the expression of typical haematopoietic antigens CD45, CD34 and CD14 [27]. (See **Table 1**)  Phenotypic properties of mesenchymal stem cellsCD105CD73CD49 aCD49bCD49 cCD49eCD49fCD51CD29CD61CD104CD54CD102CD106CD58CD72CD166HLA-IHLA-IICD45CD34CD14
Genes (16): ALCAM, CD14, CD34, CD58, CD72, ICAM1, ICAM2, ITGA5, ITGA6, ITGAV, ITGB1, ITGB3, ITGB4, NT5E, PTPRC, VCAM1
